Source: Rummagene, which extracts columns of genes from supplementary tables. Genes are given as human symbols even where the study used another organism, and not in the table's order.

Genes (23): ALDH3B2, ARID5B, BCL3, CACHD1, CBFA2T3, CDC42BPB, FADS2, GFI1, LINGO3, LYN, OAF, POLR3GL, PPP1R13L, PYCR1, RALA, RBM26, SOCS3, SORBS1, TOM1L2, TRPS1, TXNIP, VMP1, ZNF267
Column: v1.xml-Table_1-Gene

Paper: PMC7442697
